Paper: PMC12542715
Source: Rummagene, which extracts columns of genes from supplementary tables. Genes are given as human symbols even where the study used another organism, and not in the table's order.

Column: msystems.00732-25-s0001.xlsx-Table_S9_Carbon_Consumption-Sample
Genes (19): MAB21L3, PRB3, ARHGEF15, C5, C4A, DIO2, GPANK1, C2, CD80, F5, ENPP3, C3, F3, BAG6, F2, NDUFA2, SEMA4D, TWF1, C6orf47
